Paper: PMC2846899
Gene lists read by software from the paper's tables and supplementary files (Rummagene). Names were converted to human gene symbols, whatever the organism studied; row order is not kept.

Column: 1423-0127-17-10.nxml--Types_of_MMPs
Caption: MMPs can be divided into subgroups according to their structure and substrate specificity [2**1**]  Classification of vertebrate MMPs, their substrate and chromosomal locationMMP-1MMP-8MMP-13MMP-18MMP-2MMP-9MMP-3MMP-10MMP-11MMP-12MMP-7MMP-26MMP-20MMP-14MMP-15MMP-16MMP-17MMP-24MMP-25MMP-19MMP-21MMP-22MMP23MMP-27MMP28
Genes (18): MMP2 MMP7 MMP28 MMP14 MMP8 MMP26 MMP3 MMP10 MMP27 MMP23B MMP16 MMP12 MMP15 MMP20 MMP9 MMP17 MMP24 MMP13
